Paper: PMC2815123
Source: Rummagene, which extracts columns of genes from supplementary tables. Genes are given as human symbols even where the study used another organism, and not in the table's order.

Column: v1.xml-TABLE_I-Gene_name
Genes (14): ADAR CELSR1 CELSR2 CELSR3 DVL2 DVL3 FZD3 FZD6 PRICKLE1 PRICKLE2 SCRIB VANGL2 WNT11 WNT5A
